Paper: PMC5685324
Source: Rummagene, which extracts columns of genes from supplementary tables. Genes are given as human symbols even where the study used another organism, and not in the table's order.

Column: npjgenmed20168.nxml--Gene_locus
Caption: association was identified in CDKAL1 (MAF=0.22, P=1.8×10−8, OR=1.2) at a genome-wide level of significance (**Table 2**)  Novel AS associationsCDKAL1FAM118AC7orf72FAM114A1PNPLA1
Genes (8): ERAP1 ANTXR2 IL23R GPR35 IL1R1 IL6R NOS2 FCGR2A

Column: npjgenmed20168.nxml--Gene_nearby_gene
Caption: association was identified in CDKAL1 (MAF=0.22, P=1.8×10−8, OR=1.2) at a genome-wide level of significance (**Table 2**)  Novel AS associationsCDKAL1FAM118AC7orf72FAM114A1PNPLA1
Genes (5): CDKAL1 PNPLA1 SIRAL2 FAM114A1 SPMIP7
